Paper: PMC9616830 (part 5 of 10)
Source: Rummagene, which extracts columns of genes from supplementary tables. Genes are given as human symbols even where the study used another organism, and not in the table's order.

Column: 42003_2022_4093_MOESM3_ESM.csv--Zhang2019_Oocyte
Caption: efforts, we performed DE analysis on the eight public scRNA-seq datasets presented in Table **1**  Supplementary Data 1
Genes (86): ABCA5 ABCC4 ABI3BP AMPD3 ANKRA2 ARV1 C5orf22 C5orf34 CENPE CEP78 CHIC1 CLSTN2 CNN3 CREB1 DCLRE1A DCUN1D5 DEPDC7 DHX32 DNAJC3 DUSP19 DYNC2H1 EIF4A2 EPB41L5 FBXO43 GGCT GNPDA2 GOPC GRM8 GRTP1 HOOK1 HOOK2 IGSF11 IRAG2 ITGAE ITGB3BP KIF15 LAMB1 LANCL1 LMO3 LONRF1 LRCH1 LRRC49 MAL2 MCCC2 MCTP2 MEAF6 MEST METTL9 MFAP3L NARS2 NID2 NUP133 NUP37 PAN2 PAPSS1 PCMTD1 PER3 POLB PPM1A PSMA2 PTPRK RAI14 RAPGEF6 REXO2 RFESD RHOT1 RPIA SHE SKP1 SNX25 SP2 SPIRE1 TAPT1 TDRD6 TFG THOC7 TIFA TMCC1 TMEM131 TRAK1 TSPAN7 UBE2U WASF3 ZC3H7A ZC3H8 ZNF407

Column: 42003_2022_4093_MOESM3_ESM.csv--Zhang2019_1-cell_stage_cell_Blastomere
Caption: efforts, we performed DE analysis on the eight public scRNA-seq datasets presented in Table **1**  Supplementary Data 1
Genes (46): ACCSL ACVR1B ARHGEF16 ASF1B BCL2L10 BLCAP BNIP1 C1orf210 C1orf226 CASC3 CIAPIN1 CLEC10A CNOT11 DCLK2 DHCR7 DMRTB1 DPF2 DUSP7 FDFT1 FTL GRB7 GUCD1 H1-8 INTS9 KLF11 KLHDC3 MKNK1 NECAP2 PPIL2 RNF10 SDCCAG8 SHMT2 SKP2 STARD7 STK38 TMEM163 TNFSF13 TRAFD1 TROAP TUBG1 TUBG2 UNKL USB1 YPEL1 ZFYVE21 ZSWIM3

Column: 42003_2022_4093_MOESM3_ESM.csv--PanglaoHs_Acinar_cells
Caption: efforts, we performed DE analysis on the eight public scRNA-seq datasets presented in Table **1**  Supplementary Data 1
Genes (47): AKR1C3 ALDOB AMY2B ANGPTL4 ANPEP CEL CELA1 CELA2A CELA3A CELA3B CFB CLPS CPA1 CPA2 CPB1 CTRB1 CTRB2 CTRC CXCL17 DUOXA2 GDF15 GSTA1 GSTA2 KLK1 LGALS2 LYZ MUC1 OLFM4 PDZK1IP1 PLA2G1B PNLIP PNLIPRP1 PRSS1 PRSS2 PRSS3 PTF1A RARRES2 RBPJL REG1A REG1B REG3A RNASE1 SERPINA3 SPINK1 SYCN UBD ZG16

Column: 42003_2022_4093_MOESM3_ESM.csv--PanglaoHs_Adipocyte_progenitor_cells
Caption: efforts, we performed DE analysis on the eight public scRNA-seq datasets presented in Table **1**  Supplementary Data 1
Genes (23): CCN5 CEBPA EBF2 EGFR FGF10 GATA3 GLI1 GSC HOXC4 HOXC6 HOXC8 HOXC9 MMP3 NRG4 PPARG SCARA5 SMO STAB1 SULT1E1 TCF7L1 TWIST2 WT1 ZNF521

Column: 42003_2022_4093_MOESM3_ESM.csv--PanglaoHs_Adipocytes
Caption: efforts, we performed DE analysis on the eight public scRNA-seq datasets presented in Table **1**  Supplementary Data 1
Genes (116): ACADSB ACSL1 ACVR1C ADAM12 ADAMTS5 ADIPOQ ADM2 ADRB1 ADRB2 ADRB3 AGT ANGPTL2 AOC3 APOC1 APOL6 APPL2 AQP5 AR ARNT AZGP1 BCAT2 C3 CAVIN1 CCL11 CDO1 CFD CIDEA CIDEC CITED1 COL5A3 COL6A2 CPPED1 CPT1B CPXM1 CREB3L1 CYP11B2 CYP1B1 CYP27A1 CYTH3 DEPTOR DPT EBF2 EGFR ELOVL3 EPSTI1 ESM1 FABP4 FFAR2 FGF7 FMO1 FST FZD4 GDF10 GULP1 H6PD HOXC9 HSD11B1 LBP LEP LGALS12 LHX8 LOX LPIN1 LRP1 MAOB MC2R MEST METRN METRNL MMP2 MNDA MPZL1 MT2A MYO1C NMB NNMT NQO1 NR1H3 P2RX5 PCK1 PDE3B PIKFYVE PLIN1 PNPLA2 POSTN PPARG PPARGC1A PRDM16 PTGES PXMP2 RARRES2 RETN RSPO3 SERPINF1 SLC1A5 SLC2A4 SLC36A2 SOCS1 STAT6 STEAP4 SULT1A1 SYAP1 TBX1 TCF21 TFE3 TIMP1 TLR2 TLR4 TMEM26 TNFRSF9 TRIP10 TSPO UCP1 XDH ZBTB16 ZNF423

Column: 42003_2022_4093_MOESM3_ESM.csv--PanglaoHs_Adrenergic_neurons
Caption: efforts, we performed DE analysis on the eight public scRNA-seq datasets presented in Table **1**  Supplementary Data 1
Genes (8): DBH DDC NPFF PNMT SLC12A7 SLC18A2 SYT1 TH

Column: 42003_2022_4093_MOESM3_ESM.csv--PanglaoHs_Airway_goblet_cells
Caption: efforts, we performed DE analysis on the eight public scRNA-seq datasets presented in Table **1**  Supplementary Data 1
Genes (25): AGR2 AQP5 CEACAM1 DMBT1 DUSP4 FXYD3 GALNT5 GALNT6 GGH GOLPH3 GP2 LIPF LTF MSLN MUC16 MUC20 MUC4 MUC5AC MUC5B PIGR QSOX1 SCGB3A1 SEC23B SPDEF TFF2

Column: 42003_2022_4093_MOESM3_ESM.csv--PanglaoHs_Alpha_cells
Caption: efforts, we performed DE analysis on the eight public scRNA-seq datasets presented in Table **1**  Supplementary Data 1
Genes (47): ALDH1A1 ARX CHGA CRYBA2 DPP4 F10 FAP FEV FXYD5 GC GCG GLP1R GLS GPR119 IRX1 IRX2 KCNK16 KLHL41 LDB2 LOXL4 MAFB NEUROD1 NKX2-2 NKX6-1 PAX6 PCSK1 PCSK2 PEMT PGR PLCE1 POU3F4 PRRG2 PTGER3 PYY RESP18 RFX6 RGS4 SCGB2A1 SCGN SH3GL2 SLC30A8 SLC38A5 SMARCA1 SMIM24 TM4SF4 TTR UCP2

Column: 42003_2022_4093_MOESM3_ESM.csv--PanglaoHs_Alveolar_macrophages
Caption: efforts, we performed DE analysis on the eight public scRNA-seq datasets presented in Table **1**  Supplementary Data 1
Genes (23): CCL3 CD36 CLEC7A CSF2RB CXCL2 G0S2 GAL GDA GNGT2 GPNMB IL1B ITGAX KLHDC4 MARCO MCEMP1 MPP1 MRC1 OLR1 PLET1 S100A4 TLR2 TNFAIP2 TRIM25

Column: 42003_2022_4093_MOESM3_ESM.csv--PanglaoHs_Anterior_pituitary_gland_cells
Caption: efforts, we performed DE analysis on the eight public scRNA-seq datasets presented in Table **1**  Supplementary Data 1
Genes (33): AGA ANGPT1 ASB4 CHGA CPEB4 FGF10 FSHB FYRD1 GH1 GMPPA GNB3 GNRHR HEPACAM2 IGSF1 LHB MEST NKTR NKX2-1 NUCB2 PAX7 PCSK1 PITX1 PITX2 POMC POU1F1 PRL RAB27A RAX RCN3 SEZ6L2 SIX6 TMEM130 TSHB

Column: 42003_2022_4093_MOESM3_ESM.csv--PanglaoHs_Astrocytes
Caption: efforts, we performed DE analysis on the eight public scRNA-seq datasets presented in Table **1**  Supplementary Data 1
Genes (62): AANAT ACSBG1 ACSL6 AGT ALDH1L1 ALDOC APOE AQP4 BYSL CCR7 CD40 CLDN10 CMTM5 DIO2 ENTPD2 ETS1 FABP7 FGFR3 FZD2 GFAP GJA1 GJB6 GPR37L1 GSTA4 HMG20A HSPA2 HSPB6 HTRA1 ITIH3 LCAT LCN2 LUZP2 NFATC3 NKAIN4 NTSR2 PLA2G7 PLXNB1 RLBP1 S100A8 S100B S1PR1 SLC16A2 SLC1A2 SLC1A3 SLC1A6 SLC25A28 SLC25A46 SLC39A12 SLC4A4 SLC6A11 SLC7A10 SLIT1 SNPH SOCS3 SOX9 SRR SYNE1 SYNM TEAD1 TRIL VIM WNT3

Column: 42003_2022_4093_MOESM3_ESM.csv--PanglaoHs_B_cells
Caption: efforts, we performed DE analysis on the eight public scRNA-seq datasets presented in Table **1**  Supplementary Data 1
Genes (88): B3GAT1 BACH2 BANK1 BCL11A BIRC3 BLNK BST1 BTLA CCR7 CD14 CD19 CD2 CD22 CD24 CD27 CD38 CD40 CD5 CD52 CD55 CD69 CD70 CD72 CD74 CD79A CD79B CD80 CD86 CR2 CRELD2 CXCR4 DERL3 DNTT DOK3 EAF2 EBF1 EDEM1 EDEM2 FCER2 FCHSD2 FCMR FCRLA FKBP11 FLI1 HLA-DQA1 HLA-DRA HMGA1 HVCN1 IFIT3 IGLL1 IL21R IRAG2 JCHAIN KLHL6 LAIR1 LTB LY6D MME MS4A1 MSH5 MZB1 NIBAN3 PAX5 PDCD1 POLD4 POU2AF1 PTPRC PXK RALGPS2 RASGRP3 SDC1 SEC61A1 SEMA6D SLAMF6 SMAP2 SPCS3 SPIB SPN SWAP70 TLR9 TNFRSF13B TNFRSF13C TNFRSF17 TNFRSF9 TNFSF4 TXNDC11 VPREB1 VPREB3

Column: 42003_2022_4093_MOESM3_ESM.csv--PanglaoHs_B_cells_memory
Caption: efforts, we performed DE analysis on the eight public scRNA-seq datasets presented in Table **1**  Supplementary Data 1
Genes (5): CD38 CD80 CD84 CD86 NT5E

Column: 42003_2022_4093_MOESM3_ESM.csv--PanglaoHs_Basophils
Caption: efforts, we performed DE analysis on the eight public scRNA-seq datasets presented in Table **1**  Supplementary Data 1
Genes (20): ID1 OSBPL5 OTUB2 P2RY1 PDK3 PDZD4 PERP PIGY PLEKHG5 PLG RNF39 SLC26A3 SLC26A8 SNCAIP ST6GALNAC5 SUPT3H TEC TULP3 UNC93A WRN

Column: 42003_2022_4093_MOESM3_ESM.csv--PanglaoHs_Bergmann_glia
Caption: efforts, we performed DE analysis on the eight public scRNA-seq datasets presented in Table **1**  Supplementary Data 1
Genes (40): A2M ACSBG1 ALDH1L1 AQP4 ATP7A BICD2 BTBD17 CDC42EP4 DAO EGFR FABP7 GDF10 GFAP GJA1 GJB6 GPR37L1 GRIA1 GRIA4 GRIN2B GRIN3A GRM3 HEPACAM HOPX ITGB1 ITIH3 KIFBP METRN NRXN3 NTSR2 P2RX7 P2RY1 PTCH1 S100B SLC1A2 SLC1A3 SLC4A4 TTC21B UFL1 VIM ZEB2

Column: 42003_2022_4093_MOESM3_ESM.csv--PanglaoHs_Beta_cells
Caption: efforts, we performed DE analysis on the eight public scRNA-seq datasets presented in Table **1**  Supplementary Data 1
Genes (50): ADCYAP1 BMP5 CASR CD40 DLK1 EDARADD EFNA5 EZH1 FFAR2 FXYD2 G6PC2 GCGR GJD2 HAMP HOPX IAPP IGF2 INS ISL1 JPH3 LMX1A MAFA MAFB NEUROD1 NKX2-2 NKX6-1 NKX6-2 NPTX2 NPY NTRK1 PAX4 PAX6 PCSK1 PCSK2 PDX1 PFKFB2 PIR RGS16 RIMS1 SCGB2A1 SCGN SH3GL2 SIX2 SIX3 SLC2A2 SLC30A8 SMAD9 STXBP5 SYT13 TGFBR3

Column: 42003_2022_4093_MOESM3_ESM.csv--PanglaoHs_Cajal-Retzius_cells
Caption: efforts, we performed DE analysis on the eight public scRNA-seq datasets presented in Table **1**  Supplementary Data 1
Genes (77): AATF ABCC5 ACHE ATP13A2 B3GALT1 BARHL2 CACNA2D2 CALB2 CCM2 CDH4 CIB2 CLSTN2 CNR1 CNRIP1 CNTNAP2 DACH1 DACT1 DIABLO DIPK1B DNM3 DYNC1I1 EBF3 EDIL3 EMX2 EOMES ERC2 FAT3 FLRT3 FSD1 FUT9 GDF5 GNL3L HOMER2 INSYN2A ISOC1 KCNH7 LHX1 LHX5 LINGO1 LINGO2 LNPK LZTFL1 MAP9 MAPK8 NANOS1 NBEA NDNF NHLH2 NRG1 NSMCE3 NUDT2 PABPN1 PNOC RAB11FIP2 RALGPS2 RELN RGMB RNF138 SLC17A6 SLC25A36 SLC25A46 SLITRK5 SMAD1 SMOC2 SRGAP3 ST3GAL5 TBCK TBR1 TCEAL1 TMEM163 TMEM170B TRIM44 WNT7B WRAP73 ZCCHC12 ZDBF2 ZIC2

Column: 42003_2022_4093_MOESM3_ESM.csv--PanglaoHs_Cardiac_stem_and_precursor_cells
Caption: efforts, we performed DE analysis on the eight public scRNA-seq datasets presented in Table **1**  Supplementary Data 1
Genes (18): ABCG2 ADGRL2 ANKRD1 BMP4 ETV2 FUT4 GATA4 ISL1 KIT KITLG MESP1 MYH6 NKX2-5 TBX18 TBX3 TBX4 WNT5A WT1

Column: 42003_2022_4093_MOESM3_ESM.csv--PanglaoHs_Cardiomyocytes
Caption: efforts, we performed DE analysis on the eight public scRNA-seq datasets presented in Table **1**  Supplementary Data 1
Genes (104): ACTA1 ACTC1 ACTN2 ADIPOQ ADIPOR1 ADIPOR2 ADM ADPRHL1 ALCAM ALPK3 ANKRD1 AQP1 ART3 ASB2 ATP2A2 BDNF BMP4 CASQ2 CCN2 CD36 CKB CKM CKMT2 CORO6 CPT1A CSRP3 CTNNB1 CXCR4 DES DMD ENO3 FABP4 FGF2 FGF23 FHL2 FMOD GATA4 GATA6 GJA5 GPIHBP1 HAMP HAND1 HAND2 HEY2 HMGB2 HSPB7 IL11RA JPH2 LOX MB MFN2 MITF MTTP MYBPC3 MYH6 MYH7 MYH7B MYL2 MYL3 MYL4 MYL7 MYOM1 MYOM2 MYOZ2 NEXN NKX2-5 NOTCH1 NPPA NPPB NPPC OBSCN PDE1A PDE4D PDLIM5 PLN PNMT PYGM RBM20 RBM24 RRAD RYR2 SGPL1 SLC5A1 SLN SMPX SORBS2 SOX18 SPEG STC1 STRN TBX20 TCAP TNNC1 TNNI1 TNNI3 TNNT2 TPM1 TRDN TRIM63 TRPV1 TTN TXLNB VLDLR ZFPM2

Column: 42003_2022_4093_MOESM3_ESM.csv--PanglaoHs_Cholangiocytes
Caption: efforts, we performed DE analysis on the eight public scRNA-seq datasets presented in Table **1**  Supplementary Data 1
Genes (42): AGR2 ALB ALPL AQP1 AQP4 CCKBR CD24 CFTR CLDN4 CXCL1 CXCL6 DEFB1 ELF3 EPCAM FXYD2 GGT1 GGT6 GGT7 GPBAR1 HNF1B ITGB4 JAG1 KCNN2 KRT19 KRT7 LCN2 LGALS2 LGALS4 MMP7 MUC5B ONECUT2 PIGR SCGB3A1 SCTR SLC4A2 SOX9 SPP1 SSTR2 TACSTD2 TFF1 TFF2 TFF3

Column: 42003_2022_4093_MOESM3_ESM.csv--PanglaoHs_Cholinergic_neurons
Caption: efforts, we performed DE analysis on the eight public scRNA-seq datasets presented in Table **1**  Supplementary Data 1
Genes (7): ACHE ACLY BRCA1 CHAT SLC18A3 SLC5A7 TAC1

Column: 42003_2022_4093_MOESM3_ESM.csv--PanglaoHs_Chondrocytes
Caption: efforts, we performed DE analysis on the eight public scRNA-seq datasets presented in Table **1**  Supplementary Data 1
Genes (51): ACAN AGER ATF4 ATRX BMP2 CHAD CHODL COL10A1 COL11A1 COL2A1 COL6A1 COL9A1 COL9A3 COMP CREB3L2 CRTAC1 CTNNB1 CYTL1 DLK1 EMP1 FGF18 GADD45B GLI3 HAPLN1 IGF2 IL10RA LCN2 LUM MATN1 MATN3 MGP MIA MMP13 NOG PBX3 PRG4 PTHLH RUNX2 RUNX3 S100A8 S100A9 SCRG1 SDC3 SHOX SMO SOX6 STAT1 TCF4 TNC VDR VEGFA

Column: 42003_2022_4093_MOESM3_ESM.csv--PanglaoHs_Choroid_plexus_cells
Caption: efforts, we performed DE analysis on the eight public scRNA-seq datasets presented in Table **1**  Supplementary Data 1
Genes (21): AQP1 CHMP1A CLDN1 CLDN2 CLIC6 HTR2C KL PRLR SLC13A4 SLC16A2 SLC23A2 SLC26A11 SLC29A4 SLC2A12 SLC31A1 SLC4A10 SLC4A2 SLC4A5 SOSTDC1 TTR WFIKKN2

Column: 42003_2022_4093_MOESM3_ESM.csv--PanglaoHs_Chromaffin_cells
Caption: efforts, we performed DE analysis on the eight public scRNA-seq datasets presented in Table **1**  Supplementary Data 1
Genes (25): AGRP CACNA1D CHGA DOC2B GJD2 IGF2 NCS1 NPY NTRK1 P2RY1 PIK3C2A PLAT PLD1 PLD2 PNMT RAPGEF2 SERPINE1 SLC12A2 SLC18A1 SLC18A2 SLC26A4 SNAP25 SNAPIN STX1A UNC13A

Column: 42003_2022_4093_MOESM3_ESM.csv--PanglaoHs_Ciliated_cells
Caption: efforts, we performed DE analysis on the eight public scRNA-seq datasets presented in Table **1**  Supplementary Data 1
Genes (15): APPL2 ATP5MK CCDC17 CCDC181 CCDC39 CIMAP1B CYP2S1 DRC12 FAM161A FOXJ1 LRRC23 SCGB1A1 SEC14L3 TMEM212 TUBB4B

Column: 42003_2022_4093_MOESM3_ESM.csv--PanglaoHs_Clara_cells
Caption: efforts, we performed DE analysis on the eight public scRNA-seq datasets presented in Table **1**  Supplementary Data 1
Genes (22): AHR ALDH1A1 BPIFA1 CARM1 CTSE CYP2E1 CYP4B1 ERN1 FOXM1 LEPR MMP28 MUC1 MUC4 MUC5B RAB3D SCGB1A1 SCGB3A1 SCGB3A2 SFTPA1 SFTPC SFTPD SYT2

Column: 42003_2022_4093_MOESM3_ESM.csv--PanglaoHs_Crypt_cells
Caption: efforts, we performed DE analysis on the eight public scRNA-seq datasets presented in Table **1**  Supplementary Data 1
Genes (16): ASCL2 AXIN2 BMI1 EPHB2 HOPX KCNE3 KCNQ1 LGR5 LRIG1 MSI1 OLFM4 PROM1 SLC12A2 SMOC2 TERT TNFRSF19

Column: 42003_2022_4093_MOESM3_ESM.csv--PanglaoHs_Decidual_cells
Caption: efforts, we performed DE analysis on the eight public scRNA-seq datasets presented in Table **1**  Supplementary Data 1
Genes (9): AREG CST7 CTSW IGFBP1 IL32 KLRC1 PRL XCL1 XCL2

Column: 42003_2022_4093_MOESM3_ESM.csv--PanglaoHs_Delta_cells
Caption: efforts, we performed DE analysis on the eight public scRNA-seq datasets presented in Table **1**  Supplementary Data 1
Genes (33): BAIAP3 BCHE BHLHE41 CASR EDN3 EHF ETV1 FFAR4 FRZB FXYD2 GABRB3 GABRG2 GHSR HHEX IAPP ISL1 KCNK16 LCORL LEPR MS4A8 NPTX2 PAX4 PCSK1 PCSK9 PDX1 POU3F1 PRG4 RBP4 RESP18 SCGN SST UCP2 UNC5B

Column: 42003_2022_4093_MOESM3_ESM.csv--PanglaoHs_Dendritic_cells
Caption: efforts, we performed DE analysis on the eight public scRNA-seq datasets presented in Table **1**  Supplementary Data 1
Genes (119): ADAM19 ADGRE1 ADGRG5 AIF1 ANXA1 AP1S3 ARG1 ASS1 AXL BATF3 BTLA CADM1 CAMK2D CCL17 CCL22 CCR2 CCR7 CD14 CD163 CD180 CD1A CD1B CD1C CD207 CD209 CD22 CD28 CD83 CD86 CD8A CLEC10A CLEC7A CLEC9A CR2 CTSS CX3CR1 CXCL16 CXCL8 CXCR3 CXCR4 DAB2 DNASE1L3 DPP4 ETV6 FABP4 FCER1A FCGR2B FCGR3A FGD2 FLT3 FTL GPR132 GPR68 HCK HFE HLA-A HLA-B HLA-C HLA-DMA HLA-DMB HLA-DPA1 HLA-DPB1 HLA-DQA1 HLA-DQB1 HLA-DRA HLA-DRB1 HLA-DRB5 IL6 IRF8 ITGAE ITGAM ITGAX KIT KMO LAMP3 LGALS3 LILRB2 LST1 LY75 LYZ MACROH2A1 NAAA NAPSA NR4A3 P2RY10 PDCD1LG2 PDPN PLAC8 PLBD1 PPL PPP1R14A PTPRC RAB30 RAB7B RELB RNASE6 RYR1 S100A4 S100A8 S100A9 S100B SCIMP SEMA4A SERPINA1 SERPINB9 SIGLEC6 SIRPA SLAMF7 SLAMF8 SLC11A1 SLURP1 TLR3 TLR9 TRAF1 TREM2 VCAN VSIG4 XCR1 ZBTB46

Column: 42003_2022_4093_MOESM3_ESM.csv--PanglaoHs_Distal_tubule_cells
Caption: efforts, we performed DE analysis on the eight public scRNA-seq datasets presented in Table **1**  Supplementary Data 1
Genes (42): ABCA13 AQP2 ATP5MK AVPR2 CALB1 CLCNKB CLDN8 CWH43 DEFB1 EGF EMX1 FXYD2 HOXD8 JAG1 KCNJ1 KCNJ16 KL KLHL3 KLK1 LARP1B LHX1 PGAM2 PVALB RHCG SCNN1A SGMS2 SLC12A3 SLC16A7 SLC8A1 SOSTDC1 TFRC TMEM213 TMEM52B TRHDE TRPM6 TRPM7 TSC22D2 UMOD UROC1 VDR WNK1 WNK4

Column: 42003_2022_4093_MOESM3_ESM.csv--PanglaoHs_Dopaminergic_neurons
Caption: efforts, we performed DE analysis on the eight public scRNA-seq datasets presented in Table **1**  Supplementary Data 1
Genes (21): CACNA2D2 CADPS2 CHRNA6 DDC FOXA2 KCNJ6 LMX1B MAPK8IP2 NEUROD6 NR4A2 NTN1 PITX3 PRKCG SCN2A SLC18A2 SLC18A3 SLC6A3 SMAD3 TENM1 TH ZIM3

Column: 42003_2022_4093_MOESM3_ESM.csv--PanglaoHs_Ductal_cells
Caption: efforts, we performed DE analysis on the eight public scRNA-seq datasets presented in Table **1**  Supplementary Data 1
Genes (43): AKR1C3 ALDH1A3 AMBP ANXA4 AQP1 CCL2 CFB CFTR CLDN1 CLDN10 CLDN4 CTSH CXCL2 DCDC2 DEFB1 GDF15 HHEX HNF1B KRT19 KRT20 KRT7 LAMB3 LGALS4 MMP7 MUC1 ONECUT1 PDLIM3 PDX1 PERP PIGR S100A10 SERPINA3 SERPINA5 SERPING1 SLC3A1 SLPI SPP1 TACSTD2 TFF1 TFF2 TSPAN8 VTCN1 WFDC2

Column: 42003_2022_4093_MOESM3_ESM.csv--PanglaoHs_Embryonic_stem_cells
Caption: efforts, we performed DE analysis on the eight public scRNA-seq datasets presented in Table **1**  Supplementary Data 1
Genes (83): ABCG2 ALPP ANO6 BCL3 BNIP3 CD24 CD59 CD9 CDH1 CDK8 CRIPTO CTNNB1 DNMT3B DPPA2 DPPA3 DPPA4 DPPA5 EPCAM ESRRB FBXO15 FOXD3 FUT4 FZD1 GAL GDF3 GJB1 GJB4 GJC1 HES1 HHEX HMGA2 HOXB5 IL6ST ITGA4 ITGA6 ITGB1 KCNIP3 KHDC3L KIT KITLG KLF4 L1TD1 LEF1 LIFR LMNA MYC NACC1 NANOG NR6A1 PCGF2 PECAM1 PITX2 PIWIL1 PIWIL2 PIWIL4 PML PODXL POU5F1 PRDM5 PROM1 PUM2 SALL4 SLC46A2 SMAD1 SMAD2 SMAD3 SMAD4 SMAD5 SMAD9 SOX15 SOX2 STAT3 SUMO2 TAF8 TEX19 THY1 TRIM28 TRIM6 UTF1 ZFP42 ZFX ZIC1 ZSCAN10

Column: 42003_2022_4093_MOESM3_ESM.csv--PanglaoHs_Endothelial_cells
Caption: efforts, we performed DE analysis on the eight public scRNA-seq datasets presented in Table **1**  Supplementary Data 1
Genes (185): ABCG2 ACKR1 ACKR5 ACVRL1 ADAMTS1 ADGRF5 ADGRL4 ADIRF ADORA2A APLN APLNR APOLD1 AQP1 AQP7 ARAP3 ARHGEF15 BDP1 BIRC2 BMP2 BMX BTNL9 C1QTNF1 C7 CALCRL CARD10 CASZ1 CAV1 CCL14 CCL19 CCL23 CCN2 CD300LG CD34 CD36 CD46 CD55 CD82 CD9 CD93 CDH5 CDKN1C CHST1 CLDN5 CLEC14A CLEC1B CLEC4G CLIC4 CRHBP CXCL1 CYP1B1 DLL4 DNASE1L3 DPP4 ECE1 ECSCR EDNRB EGFL7 EHD3 ELK3 EMCN EMP1 ENG EPAS1 ERG ESM1 ETS1 F8 FABP4 FAM167B FCN2 FCN3 FHL2 FLI1 FLT1 FLT4 FOXF1 FOXF2 GIMAP5 GJA4 GJA5 GNG11 GPIHBP1 GPM6A HEXIM1 HEY1 HSPG2 HYAL2 ICAM1 ICAM2 ID1 ID3 IFI27 IGFBP7 IL1A INMT IRX3 ITGB3 KCNJ8 KDR KLK1 LIFR LOX LTC4S LYVE1 MADCAM1 MCAM MEOX1 MEOX2 MFSD2A MGLL MGP MMRN1 MMRN2 MYF6 MYLK NHERF2 NOS3 NOSTRIN NOTCH4 NPR1 NRP2 OIT3 PALMD PCDH12 PDGFB PDPN PECAM1 PLAC8 PLEC PLVAP PODXL POSTN PRKCH PROCR PROX1 PTGDS PTPRB RAMP3 RASGRP3 RASIP1 RBP7 RGCC RGS5 RNASE1 RND1 ROBO4 RPRM S100A10 S100A13 SCARF1 SELE SEMA3D SEMA7A SGK1 SLC2A1 SLC38A5 SLC7A5 SLCO1C1 SOX18 SOX7 SPARC SPARCL1 SPNS2 SRGN SRPX STAB1 STAB2 TBX1 TCF15 TEK TGFBR2 THBD THSD1 TIE1 TIMP3 TM4SF1 TMEM100 TSPAN8 USHBP1 VCAM1 VEGFC VWA1 VWF WFDC1 XDH

Column: 42003_2022_4093_MOESM3_ESM.csv--PanglaoHs_Endothelial_cells_aorta
Caption: efforts, we performed DE analysis on the eight public scRNA-seq datasets presented in Table **1**  Supplementary Data 1
Genes (89): ACE ACKR3 ADH7 AMIGO2 APH1B ARHGEF15 ARL4D ATL2 ATP2A3 BACE2 BMP4 BMP6 BMX CALCRL CHST12 CLEC1A CMKLR1 COL4A3 COL4A4 CPQ CRACR2B CYP1B1 CYTL1 DENND5B DHH EFNB2 EHD3 EMILIN1 ENPP4 EPHX2 FAS FGD5 FKBP7 FOXC2 FZD4 GASK1B GIMAP4 GJA5 GXYLT2 HEY2 HFE HYAL2 ITGA5 ITGA9 ITGB4 ITGBL1 KAZALD1 KLK10 KLK8 LAMB2 LMCD1 LOX MALL MARVELD1 MICAL2 NKX2-3 NOS3 NPR1 NR1D1 NTN1 NXN P3H3 PCOLCE2 PDE3A PDIA5 PER3 PI16 PKN3 PROCR PTGIS PTPRJ SHE SMAD6 SMOC1 SOD3 SOX18 STAB1 STXBP6 SULF1 SULT1A1 SYNPO TAMALIN THBD TMEM184B TMTC1 TMTC2 TNS2 TRIM47 WBP1L

Column: 42003_2022_4093_MOESM3_ESM.csv--PanglaoHs_Endothelial_cells_blood_brain_barrier
Caption: efforts, we performed DE analysis on the eight public scRNA-seq datasets presented in Table **1**  Supplementary Data 1
Genes (16): ABCG2 ALCAM FOXF2 FOXL2 FOXQ1 GFAP GPR37L1 LEF1 PPARD SLC13A4 SLC19A1 SLC23A2 SLC38A3 TNFRSF19 TNFRSF21 ZIC3

Column: 42003_2022_4093_MOESM3_ESM.csv--PanglaoHs_Enteric_glia_cells
Caption: efforts, we performed DE analysis on the eight public scRNA-seq datasets presented in Table **1**  Supplementary Data 1
Genes (17): ALDH1A1 ALDH1A3 CXCL14 DHRS3 DKK3 FOXD3 GFAP GFRA3 INTS6 L1CAM LGI4 MPZ NOS2 RGS16 S100B SLC18A2 SOX10

Column: 42003_2022_4093_MOESM3_ESM.csv--PanglaoHs_Enteric_neurons
Caption: efforts, we performed DE analysis on the eight public scRNA-seq datasets presented in Table **1**  Supplementary Data 1
Genes (17): AHDC1 ARHGAP26 ASTN1 CACNA1E FBXO7 FILIP1 GCNT2 HIVEP3 IGF2BP3 MAP6 PLEKHA5 PPP2R5B RET RGMB TTBK2 TUB VEZT

Column: 42003_2022_4093_MOESM3_ESM.csv--PanglaoHs_Erythroid-like_and_erythroid_precursor_cells
Caption: efforts, we performed DE analysis on the eight public scRNA-seq datasets presented in Table **1**  Supplementary Data 1
Genes (52): AHSG AHSP ALAD APOA1 AQP1 ARG1 ASNS BPGM CCNA2 CD36 CEACAM1 COX6B2 DCAF12 EPB41 EPOR ERMAP FECH FOSB GYPA GYPB HBA1 HBA2 HBB HBD HBG1 HBG2 HBM HEMGN HEXA HMBS HTATSF1 ITGA4 KCNN4 KIT LOX NCOA4 PAN3 PFAS PKLR PNPO RBM38 RSAD2 S100A8 S100A9 SLC25A37 SLC25A39 SLC4A1 THBS1 TMCC2 UBB UCP2 VAMP5

Column: 42003_2022_4093_MOESM3_ESM.csv--PanglaoHs_Fibroblasts
Caption: efforts, we performed DE analysis on the eight public scRNA-seq datasets presented in Table **1**  Supplementary Data 1
Genes (43): CD40 CD44 CEBPB CKAP4 COL1A1 CXCL14 DCN DKK3 EGR1 EN1 FGF2 FOSB FOSL2 GSTM5 HIF1A INMT KLF2 KLF4 KLF6 KLF9 LAMB1 LAMC1 MDK MEDAG MGP NFAT5 NFATC1 NFKB1 NGF NOX4 NR4A1 NR4A2 P4HTM PBX1 PDGFRA RUNX1 SERPINH1 STAT3 TBX20 TCF4 THY1 VEGFA ZEB2

Column: 42003_2022_4093_MOESM3_ESM.csv--PanglaoHs_Follicular_cells
Caption: efforts, we performed DE analysis on the eight public scRNA-seq datasets presented in Table **1**  Supplementary Data 1
Genes (14): ASGR1 CDH16 DIO1 FOXE1 IYD KCNIP3 PRLR SLC16A11 SLC26A7 SLC6A4 TG TPO TSHR TTF1

Column: 42003_2022_4093_MOESM3_ESM.csv--PanglaoHs_Foveolar_cells
Caption: efforts, we performed DE analysis on the eight public scRNA-seq datasets presented in Table **1**  Supplementary Data 1
Genes (21): AKR1B10 ANXA10 CLDN18 CLPS FOXQ1 GKN1 GKN2 GSTA1 IL33 KRT20 LGALS2 LGALS4 MUC1 MUC5AC PGC PLA2G1B PSCA PTGR1 SULT1C2 TFF1 TFF2

Column: 42003_2022_4093_MOESM3_ESM.csv--PanglaoHs_GABAergic_neurons
Caption: efforts, we performed DE analysis on the eight public scRNA-seq datasets presented in Table **1**  Supplementary Data 1
Genes (15): DLX1 GABBR2 GAD1 GAD2 GADD45B MYBPC1 PARM1 PAX2 PVALB SEMA3C SLC32A1 SLC6A1 SST TIPE3 VIP

Column: 42003_2022_4093_MOESM3_ESM.csv--PanglaoHs_Gamma_PP_cells
Caption: efforts, we performed DE analysis on the eight public scRNA-seq datasets presented in Table **1**  Supplementary Data 1
Genes (27): ABCC9 APOBEC2 AQP3 ARX CARTPT CHN2 CMTM8 EGR3 ENTPD2 ETV1 FGB FXYD2 ISL1 LMO3 MEIS1 NEUROD1 PAX6 PPY PTGFR PXK SCGB2A1 SCGN SEMA3E SERTM1 SLITRK6 THSD7A ZNF503

Column: 42003_2022_4093_MOESM3_ESM.csv--PanglaoHs_Gamma_delta_T_cells
Caption: efforts, we performed DE analysis on the eight public scRNA-seq datasets presented in Table **1**  Supplementary Data 1
Genes (39): ADGRG1 ASPM AURKB BIRC5 CCL5 CCNB1 CD247 CD7 CENPA CENPF CLIC3 CST7 CTSW FGFBP2 GNLY GZMA GZMB H2AX H2AZ1 HMGB2 HOPX IFITM1 KLRD1 KLRF1 MKI67 NKG7 NUSAP1 PCNA PRF1 PTGDS S100B SPON2 STMN1 TOP2A TROAP TUBA1B TUBB TYMS UBE2C

Column: 42003_2022_4093_MOESM3_ESM.csv--PanglaoHs_Gastric_chief_cells
Caption: efforts, we performed DE analysis on the eight public scRNA-seq datasets presented in Table **1**  Supplementary Data 1
Genes (10): ANPEP BHLHA15 CHIA CHRM3 EGFR KCNQ1 LEP LGR5 PRKCZ RAB3D

Column: 42003_2022_4093_MOESM3_ESM.csv--PanglaoHs_Germ_cells
Caption: efforts, we performed DE analysis on the eight public scRNA-seq datasets presented in Table **1**  Supplementary Data 1
Genes (142): ACTRT2 ACYP1 AKAP4 AQP11 ATL3 BCL2L14 BRCA1 CABS1 CAMK4 CATSPERZ CBY2 CCDC30 CCDC54 CCDC91 CDRT4 CETN1 CHEK1 CIMIP4 COX6B2 COX7B2 COX8C CREB3L4 CREB5 CREM CRISP2 CST8 DAZL DDX4 DKKL1 DMC1 DMRT1 DMRTB1 DNAAF1 DNAH6 DYNLT1 EGFR EGR4 FABP9 FAM229A FHL5 FKBP6 GALNTL5 GAPDHS GARIN5A GCNA GSG1 GTSF1 H1-7 H2AB1 HMGB4 HOOK1 HSPB9 IQCF1 IQCF3 KIF2B LDHC LELP1 LRRC18 LRRC46 LRRC57 MAEL MAGEA4 MDN1 MEIG1 MKI67 MLF1 MLH3 MORN5 MOV10L1 MRPL14 MS4A5 MYO1D NR6A1 ODF2 OSBP2 OTUB2 PARN PDCL2 PGAM2 PGK2 PHF13 PHF7 PIWIL2 PLAAT5 POU5F1 PPP3R2 PRM1 PRM2 PRM3 RNF151 ROPN1 ROPN1L RSBN1L RSPH1 SCP2D1 SLC25A31 SLFNL1 SMC1B SMCP SMIM24 SOHLH1 SORD SPA17 SPAG6 SPATA12 SPATA18 SPATA19 SPATA20 SPATA24 SPATA3 SPATA33 SPATA4 SPATA46 SPINK2 SPZ1 STRA8 SYCP1 TAF7L TCP11 TEKT1 TESMIN TEX101 TEX15 TEX35 TFAP2C TMCO2 TMEM247 TMEM53 TNP1 TNP2 TPPP2 TSACC TSKS TSSK2 TSSK3 TSSK6 TULP2 WDR5 ZAR1 ZMYND19 ZNRF4 ZPBP2

Column: 42003_2022_4093_MOESM3_ESM.csv--PanglaoHs_Glomus_cells
Caption: efforts, we performed DE analysis on the eight public scRNA-seq datasets presented in Table **1**  Supplementary Data 1
Genes (28): ABCC8 ASIC1 ASIC3 CALD1 CBS COL4A1 COX4I2 COXFA4L2 CTH DRD2 EPAS1 GAP43 GFRA1 GFRA2 GJA1 HMOX2 IL1R1 IL6ST KCNJ11 KCNJ8 KCNK3 KCNK9 MMP9 NOS1 PHOX2B TH TNFRSF1A VIM

Column: 42003_2022_4093_MOESM3_ESM.csv--PanglaoHs_Glutaminergic_neurons
Caption: efforts, we performed DE analysis on the eight public scRNA-seq datasets presented in Table **1**  Supplementary Data 1
Genes (10): GLS GRIN1 GRIN2B MEIS2 SLC17A6 SLC17A7 SLC17A8 SLC1A1 SLC1A2 SLC1A6

Column: 42003_2022_4093_MOESM3_ESM.csv--PanglaoHs_Goblet_cells
Caption: efforts, we performed DE analysis on the eight public scRNA-seq datasets presented in Table **1**  Supplementary Data 1
Genes (35): AGR2 AQP3 ATOH1 BACE2 CDON CDX2 CLCA1 CREB3L1 FCGBP GALNT12 GUCA2A ITLN1 KLK1 KRT20 KRT7 LRRC26 MANF MUC13 MUC2 MUC4 MUC5AC MUC5B NLRP6 OTOGL PDIA5 PHGR1 PLA2G10 REP15 SLC9A8 SPDEF SPINK4 TFF3 TMEM207 TPSG1 ZG16

Column: 42003_2022_4093_MOESM3_ESM.csv--PanglaoHs_Granulosa_cells
Caption: efforts, we performed DE analysis on the eight public scRNA-seq datasets presented in Table **1**  Supplementary Data 1
Genes (16): ADAMTS1 AMH BOK CYP19A1 FHL1 FOXL2 FSHR GAPDH HJURP HSD17B1 HSD3B1 HTRA1 INHA LOX MCAM TNNI3

Column: 42003_2022_4093_MOESM3_ESM.csv--PanglaoHs_Hematopoietic_stem_cells
Caption: efforts, we performed DE analysis on the eight public scRNA-seq datasets presented in Table **1**  Supplementary Data 1
Genes (88): ABCB1 ABCG2 ACE ADGRG1 ALDH1A1 ANGPT1 ANPEP APC ARID3A BAALC BMI1 CD33 CD34 CD44 CD48 CD59 CDCP1 CDH2 CTNNAL1 CXCR4 DNMT3B EGR1 EGR3 ELF1 ERG ESAM FGD5 FLT3 G0S2 GATA2 GATA3 GFI1 GFI1B GJB1 GNL3 GPR171 HHEX HLF HLX HMGB3 HOXB5 IL3RA ITGA2B ITGA4 ITGA6 KIT KITLG LYL1 MAFF MECOM MEIS1 MGST1 MPL MYADM MYCN MYCT1 NCOR2 NEO1 NFE2 NKX2-3 NKX3-1 NOTCH1 NOTCH2 PBX2 PITX2 PLXDC2 PRNP PROCR PROM1 PTPRC PTPRE PTPRS RGS18 ROBO4 RUNX1 SLAMF1 SPN TAF7 TAL1 TEK TET2 TGFB2 THSD1 THY1 TLR2 TRPC6 TXNIP VWF

Column: 42003_2022_4093_MOESM3_ESM.csv--PanglaoHs_Hepatic_stellate_cells
Caption: efforts, we performed DE analysis on the eight public scRNA-seq datasets presented in Table **1**  Supplementary Data 1
Genes (45): ACTA2 ADAMTS13 AGTR1 ALB BGN CCL2 CCN1 CCN2 COL1A1 COL1A2 COL3A1 COLEC11 CYGB DCN DES FAP FGF10 FOXF1 GFAP HGF IGFBP3 IGFBP6 IGFBP7 MYB MYL9 NGFR NR1H4 OLFML3 PDGFRA PNPLA3 PPARA PPARG RBP1 RELN RGS5 SEMA7A SLC8A1 SPARC SYP TAGLN TIMP1 TPM2 VCL VEGFA WT1

Column: 42003_2022_4093_MOESM3_ESM.csv--PanglaoHs_Hepatoblasts
Caption: efforts, we performed DE analysis on the eight public scRNA-seq datasets presented in Table **1**  Supplementary Data 1
Genes (17): AFP ALB CDH1 CEBPA DLK1 FOXM1 GGT1 HHEX HNF1B HNF4A KRT14 KRT18 KRT8 MAP2K4 MET PROX1 SMAD5

Column: 42003_2022_4093_MOESM3_ESM.csv--PanglaoHs_Hepatocytes
Caption: efforts, we performed DE analysis on the eight public scRNA-seq datasets presented in Table **1**  Supplementary Data 1
Genes (148): A1CF ABCC3 ABCD3 ACADM ACAT2 ACLY ACSS2 AFP AHR AKR1C1 ALB ALDH6A1 AMBP ANG ANXA13 APOA1 APOA2 APOA5 APOB APOC3 APOH APOM AQP3 AQP9 AR ARG1 ASGR1 ASL ASS1 ATIC ATP7B AZGP1 BCHE BNIP3 C4B CDH1 CEBPA CP CPS1 CRP CTNNB1 CYP1A1 CYP1A2 CYP2A6 CYP2A7 CYP2B6 CYP2C19 CYP2C8 CYP2C9 CYP2D6 CYP2E1 CYP3A4 CYP3A7 CYP7A1 DEFB1 EID2 ENTPD5 EPB41L4B EPPK1 FGA FGB FGFR4 FGG FGL1 FOSL1 FOXA1 FOXA2 FOXA3 FST G0S2 G6PC1 GC GCK GHR GJB2 GLS2 GLUL GOLT1A GPAT4 GPC3 GRB14 GRP GSTA2 HAL HAMP HHEX HMGCS1 HNF4A HPR HSD11B1 KIF13B LEPR LIPC LRP5 MASP2 MCC MRPS18C MSMO1 NNT NOS2 NR1I3 OCIAD1 ORM1 OTC PAH PCK1 PHLDA1 PLIN1 PLSCR1 PON3 PROX1 PRRG4 RCAN1 RHOB RND3 RPP25L SAA4 SAMD5 SAT2 SCD SDC2 SEC16B SERPINA1 SERPINA6 SERPINH1 SFRP5 SLBP SLC10A1 SLC2A2 SLPI SPTBN1 SULT1A1 TAT TFR2 TKFC TM4SF4 TM4SF5 TM7SF2 TMEM97 TP53INP2 TTC36 TTR UCP2 UGT1A1 VDR WT1 WTAP ZHX2

Column: 42003_2022_4093_MOESM3_ESM.csv--PanglaoHs_Immature_neurons
Caption: efforts, we performed DE analysis on the eight public scRNA-seq datasets presented in Table **1**  Supplementary Data 1
Genes (38): ASCL1 BCL2 CREB1 CUL5 CUX2 EPHA3 EPHA7 FEZF2 FOXD2 FUT9 HIVEP2 ICAM5 LHX6 NES NEUROD1 NEUROG2 NF1 NOTCH1 NOTCH3 NTRK1 NTRK3 PAX6 PCLO POMC PROX1 RAX RBFOX3 RND2 ROBO1 SLC12A5 SLC1A1 SLC6A5 SOX5 SSTR2 STIM2 SYN1 TBR1 YY2

Column: 42003_2022_4093_MOESM3_ESM.csv--PanglaoHs_Intercalated_cells
Caption: efforts, we performed DE analysis on the eight public scRNA-seq datasets presented in Table **1**  Supplementary Data 1
Genes (25): ADGRF5 AP1S3 AQP6 ATP6V0D2 ATP6V1B1 ATP6V1C2 ATP6V1G3 AVPR1A CLCNKA CLCNKB DMRT2 EGF FOXI1 FXYD2 INSRR JAG1 OXGR1 P2RY14 RHBG RHCG SLC26A11 SLC26A4 SLC4A1 SLC4A8 TMEM213
